Paper: PMC13710163
Source: Rummagene, which extracts columns of genes from supplementary tables. Genes are given as human symbols even where the study used another organism, and not in the table's order.

Column: 41590_2026_2671_MOESM3_ESM.xlsx-Table_S2-Table_S2_Marker_genes_with_average_log2_fold_change_1_in_each_neutrophil_subset_in_SCAHN
Genes (15): AZU1, CD74, EGR1, G0S2, IL1B, IL1R2, IL1RN, LTF, MME, MMP9, PTGS2, S100A4, SLPI, TXNIP, VEGFA

Column: 41590_2026_2671_MOESM3_ESM.xlsx-Table_S2-Unnamed_1
Genes (540): ABCA13, ABRACL, ADISSP, ADM, ADSS2, AHNAK, ALOX5AP, ANAPC11, ANKRD22, ANP32B, ANP32E, ANXA1, ANXA2, ANXA3, ANXA6, AP2S1, APEX1, APMAP, APOL2, APOL6, APRT, ARG1, AZU1, BANF1, BCL2A1, BHLHE40, BIRC3, BPI, BTF3, BTG2, C12orf57, C1QBP, CACYBP, CALR, CAMP, CANX, CCL3, CCL4, CCL4L2, CCRL2, CCT4, CCT8, CD177, CD24, CD44, CD52, CD69, CD74, CD83, CDKN1A, CEACAM1, CEACAM6, CEACAM8, CEBPE, CHCHD2, CHIT1, CKAP4, CLC, CLEC11A, CMPK2, COMMD6, COPS9, COX4I1, COX5A, COX6C, COX7A2, COX7B, COX7C, COX8A, COXFA4, COXFA4L3, CPNE3, CREM, CRISP3, CST3, CST7, CSTB, CTSB, CTSG, CUTA, CXCL1, CXCL2, CXCL3, CXCL8, CXCR4, CYBB, CYP1B1, DDIT3, DDT, DDX60, DDX60L, DEFA3, DEFA4, DNAJA4, DNAJB1, DUSP1, DUSP2, DUSP6, DUT, DYNLL1, EDF1, EEF1A1, EEF1B2, EEF2, EGR1, EID1, EIF2AK2, EIF3E, EIF3F, EIF3H, EIF3K, EIF3L, EIF3M, ELANE, EMB, ENO1, EPSTI1, ERGIC3, ERP29, ETS2, FABP5, FAU, FBL, FCGR1A, FCN1, FOS, FOSB, FTH1, FXYD5, G0S2, GADD45B, GAPDH, GBP1, GBP2, GBP4, GBP5, GK, GPI, GPX4, GSTP1, GYG1, GYPC, H1-10, H1-3, H1-4, H2AZ1, H2AZ2, H4C3, HCAR2, HCAR3, HCST, HERC5, HES4, HIGD2A, HINT1, HLA-DPA1, HLA-DPB1, HLA-DQB1, HLA-DRA, HLA-DRB1, HMGA1, HMGB1, HMGB2, HMGN1, HMGN2, HMGN3, HMOX1, HNRNPA1, HNRNPH1, HP, HSP90AA1, HSP90AB1, HSP90B1, HSPA1A, HSPA1B, HSPA8, HSPB1, HSPD1, HSPE1, HSPH1, ICAM1, IER2, IER3, IER5, IFI16, IFI30, IFI35, IFI44, IFI44L, IFI6, IFIH1, IFIT1, IFIT2, IFIT3, IFIT5, IFITM1, IFITM3, IL1B, IL1R2, IL1RN, ILF2, IMPDH2, INSIG1, IRAK2, IRF1, IRF7, ISG15, ISG20, IVNS1ABP, JUN, JUND, KATNBL1, KLF10, KLF2, LAP3, LCN2, LCP2, LDHB, LGALS1, LGALS3, LPCAT1, LSM4, LSM5, LSM7, LTA4H, LTF, LY6E, LYZ, MAFF, MARCKS, MCM7, METAP2, MGST1, MIF, MKI67, MME, MMP8, MMP9, MPO, MRPL51, MRPL52, MRPL57, MRPS21, MS4A3, MT1X, MT2A, MTDH, MX1, MX2, MYB, MYDGF, MYL6, MZT2A, MZT2B, NAA38, NACA, NAP1L1, NBN, NDUFA13, NDUFA3, NDUFAB1, NDUFB11, NDUFB2, NDUFB7, NDUFB9, NDUFS5, NDUFS6, NDUFS7, NDUFS8, NFKB2, NFKBIA, NFKBIZ, NHP2, NKG7, NLRP3, NME2, NOP53, NPM1, NT5C3A, NUB1, NUCB2, NUCKS1, NUCLEOLIN, NUDT1, OAS1, OAS2, OAS3, OASL, OLFM4, OLR1, ORM1, OSM, OST4, OSTC, P2RY14, P4HB, PA2G4, PADI4, PARK7, PARP14, PARP9, PCLAF, PCNA, PDE4B, PDIA3, PDIA6, PEBP1, PFDN5, PGLYRP1, PHACTR1, PHPT1, PI3, PKM, PLAC8, PLAU, PLAUR, PLBD1, PLD4, PLEK, PLEKHB2, PLSCR1, PML, POLR2L, PPDPF, PPIA, PPIB, PPIF, PPP1R15A, PRDX1, PRSS57, PRTN3, PSMB7, PTGS2, PTMA, PTTG1, RACK1, RALGDS, RAN, RANBP1, RBMX, RBX1, RETN, RFLNB, RGS2, RHOH, RIGI, RNASE2, RNASE3, RNASEH2C, RNF213, ROMO1, RPA3, RPL10, RPL10A, RPL11, RPL12, RPL13, RPL13A, RPL14, RPL15, RPL17, RPL18, RPL18A, RPL19, RPL21, RPL22, RPL22L1, RPL23, RPL23A, RPL24, RPL26, RPL27, RPL27A, RPL28, RPL29, RPL3, RPL30, RPL31, RPL32, RPL34, RPL35, RPL35A, RPL36, RPL36A, RPL37, RPL37A, RPL38, RPL39, RPL4, RPL41, RPL5, RPL6, RPL7, RPL7A, RPL8, RPL9, RPLP0, RPLP1, RPLP2, RPN2, RPS10, RPS11, RPS12, RPS13, RPS14, RPS15, RPS15A, RPS16, RPS17, RPS18, RPS19, RPS2, RPS20, RPS21, RPS23, RPS24, RPS25, RPS26, RPS27, RPS27A, RPS28, RPS29, RPS3, RPS3A, RPS4X, RPS5, RPS6, RPS7, RPS8, RPS9, RPSA, RSAD2, RSL1D1, S100A10, S100A12, S100A4, S100A6, S100A8, S100A9, SAMD9, SAMD9L, SAMHD1, SAMSN1, SAT1, SDF2L1, SEC61B, SEC61G, SECTM1, SELENOH, SEM1, SERBP1, SERF2, SERPINB10, SERPINB9, SERPING1, SGK1, SIGLEC10, SIVA1, SLAMF7, SLC20A1, SLC25A3, SLC25A5, SLC25A6, SLC3A2, SLIRP, SLPI, SNRPB, SNRPD1, SNRPD2, SNRPD3, SNRPE, SNRPF, SNRPG, SNU13, SOCS3, SOD2, SP110, SPATS2L, SPN, SQSTM1, SRSF3, SRSF7, SSBP1, SSR3, SSR4, STAT1, STAT2, STMN1, STOM, SVIP, SYNE1, TAP1, TBCA, TCN1, TFF3, TIMM13, TMEM123, TMEM256, TMEM258, TMPO, TMSB10, TNFAIP2, TNFAIP3, TNFAIP6, TNFSF10, TNFSF13B, TNFSF14, TOMM7, TOP2A, TRIM22, TSC22D3, TSPO, TUBA1B, TUBB, TXNIP, TYMS, UBA52, UBB, UBC, UBE2L6, UGCG, UQCR10, UQCRB, UQCRH, UQCRQ, UXT, VAMP8, VCAN, VEGFA, XAF1, XRCC6, XRN1, YBX1, ZBP1, ZC3H12A, ZC3HAV1, ZCCHC2, ZFAND2A, ZFP36, ZNF267
